Paper: PMC9853064 (part 10 of 11)
Source: Rummagene, which extracts columns of genes from supplementary tables. Genes are given as human symbols even where the study used another organism, and not in the table's order.

Column: DataSheet_13.xlsx-f_moDC-Unnamed_0
Caption: (a-h). The complete list of differentially expressed genes (q < 0.05) is given in **Supplementary File 13**  Click here for additional data file
Genes (88): AAAS, AGK, AHI1, ARID3B, ATM, BANK1, CAPS, CD300H, CD69, CEP89, CFP, CREB3L2, CST3, CTSC, CTSS, CYSTM1, DENND6A, DIS3L2, DNAJC19, DRG2, DROSHA, EDEM1, EEF1A1, EIF2B1, ELP6, EMC1, FCER1A, FTH1, GOSR1, HSP90AB1, IVNS1ABP, KLHL36, LAMP1, MACROD1, MAGI3, MCTP1, MERTK, MEX3C, MPND, MS4A7, NBDY, NDST2, NFE2L2, NIP7, NIPAL3, NUP188, PBXIP1, PGLYRP2, PGPEP1, PIDD1, PKM, PKNOX1, PLBD1, PLSCR3, PLXDC1, POLI, POMGNT1, PPT2, PTGES2, PTPN12, RAD51B, RGL1, RUVBL2, SCD, SESN1, SETD6, SLAMF7, SLC22A4, SLC35A2, SLC60A2, SMCR8, ST3GAL1, STAP1, STIMATE, SULT1A1, SUSD6, SZRD1, TIPE2, TMEM65, TMEM9, TOB1, TREM2, TTLL7, VCPKMT, VWA3B, WDR89, WLS, ZNF569

Column: DataSheet_13.xlsx-g_MonMac-gene_name
Caption: (a-h). The complete list of differentially expressed genes (q < 0.05) is given in **Supplementary File 13**  Click here for additional data file
Genes (413): A2M, AASDHPPT, ABCB8, ABHD14B, ACP5, ACSL6, ACTN1, ADGB, ADGRE3, AEBP2, ALDOA, ALKBH2, ALOX5AP, AMDHD2, ANKRD12, ANKRD16, ANTXR2, ANXA2, ANXA3, ANXA6, AOC1, APEH, APLP2, APOE, ARHGAP5, ARHGEF12, ARMC6, ARPC5, ARRDC3, ASRGL1, ATF2, ATP6AP2, ATP6V0D2, AXL, BACE1, BATF3, BCL2A1, BCL2L15, BCL9L, BIRC2, BTG1, C3AR1, CALD1, CALHM6, CALM2, CARD14, CAST, CBX5, CCDC25, CCL20, CCR1, CD14, CD2, CD300A, CD300H, CD300LB, CD300LG, CD38, CD3E, CD5L, CD63, CD81, CD8A, CEACAM1, CEBPD, CEP43, CFD, CFP, CHCHD2, CHI3L1, CHST2, CKB, CLCN6, CLEC4F, CLEC4G, CLIC1, CLPP, CNN3, CNOT7, COTL1, COX18, COX7A2L, COX7B, COX8A, CPT1A, CR2, CREG1, CRIP1, CSF3R, CSTB, CTDNEP1, CTNNAL1, CTSA, CTSC, CTSD, CTSK, CTSZ, CX3CR1, CYBB, CYTIP, DAB2, DDAH2, DDIT4, DEFB4A, DENND1A, DENND3, DGCR6L, DHRS4, DIXDC1, DLC1, DNAL4, DNASE1L3, DNASE2, DOLPP1, DPP3, DTD1, DUSP1, DUSP3, DYNLL1, DYNLRB2, EBI3, EEF1D, EIF1AD, EIF3L, ELL2, EMD, ENO3, ENPP2, EVI2B, EYA3, EZR, F13A1, F8, FAS, FBXO48, FBXW2, FCER1G, FCGR3A, FCN1, FGF2, FGL2, FILIP1L, FKBP5, FOLR2, FRMD4B, FRYL, FSCN1, FTL, FXYD6, GAK, GAPDH, GLIPR1, GNG11, GOPC, GPNMB, GPX1, GRN, H2AC11, H2AZ2, H2BC26, H3-3A, HCCS, HINT2, HIRA, HMOX1, HNMT, HNRNPH1, HP, HSD17B11, HSPA5, HTRA1, ICOS, IFI6, IFIT5, IFT20, IK, IL13RA1, IL18, IL1B, IL1RN, IL7R, INTS4, ITGA4, ITGAL, ITGB1, ITPK1, ITPR2, JAML, JUND, KCTD14, KEL, KLC2, KLF3, LACTB2, LAS1L, LGALS3, LHFPL2, LIN9, LIPA, LMNB2, LPAR6, LY75, LY86, LYN, LYZ, MAF1, MARCKSL1, MARCO, MEGF10, MELK, MERTK, METTL25B, MOSPD2, MRC1, MS4A7, MSR1, MT2A, MVB12A, MYO1C, MYO5A, MYO9A, NAAA, NAB2, NCF1, NDUFAF8, NKG7, NLRP1, NME7, NPAS2, NR1H3, NSL1, NSMCE2, OAZ2, OCIAD2, OSBPL8, P2RY14, PACSIN3, PAK2, PALM2AKAP2, PAOX, PARVG, PCCB, PCGF2, PCNA, PEPD, PFN1, PGAM1, PGK1, PGS1, PIK3CG, PIK3R2, PIK3R6, PKM, PLA2G7, PLA2R1, PLAC8, PLAU, PLD3, PLEKHG5, PLIN2, PLPP5, PNP, PNPO, PNRC2, POLD1, POMK, PPIB, PPM1K, PPP4R2, PPP4R3A, PRDX2, PRDX5, PRICKLE3, PRKACB, PRKCE, PRMT7, PROCA1, PROS1, PRPF8, PSME1, PSTPIP1, PTPRB, PTPRCAP, RAB10, RAB3GAP2, RAB4B, RAMP2, RAP1B, RAPGEF2, RARRES1, RARRES2, RASGEF1B, RGL1, RHOG, RHOT2, RIN3, RNASE12, RNF113A, RTN1, S100A10, S100A11, S100A12, S100A8, S100A9, SAT1, SCARB1, SDC3, SDC4, SEC14L1, SELENOP, SEMA4A, SERINC2, SESN1, SETD9, SFMBT2, SGPL1, SH3BGRL3, SH3RF1, SIGLEC1, SLAMF8, SLC25A43, SLC29A1, SLC2A3, SLC35A3, SLC40A1, SLC46A2, SLC4A4, SLC4A7, SLC7A6, SLCO2B1, SLF2, SMAD5, SMC4, SMURF1, SNRNP25, SNX29, SPAG9, SPIC, SPN, SPRYD3, SPTLC1, SRGN, SRI, SRSF10, SSR2, SSR4, ST3GAL6, STAP1, STARD3NL, STING1, STK35, STX2, SYNE2, TACC2, TAGAP, TAGLN2, TARM1, TBC1D1, TBL1XR1, TCAIM, TCF7L2, TCOF1, TEX12, TGFBI, THBS1, TIMD4, TMEM107, TMEM256, TMEM37, TMEM70, TMSB4X, TNFRSF25, TNRC6A, TNS3, TOP2B, TP53RK, TPT1, TRAPPC6B, TREM1, TSPAN11, TSPAN4, TSPAN7, TSPO, TUBD1, TUBG1, TUT1, TUT4, TXNIP, UBE2B, UBE2L6, UBE2R2, UBE2W, UBQLN4, UBTF, UNC93B1, UQCRB, UST, VCAN, VIM, VMAC, VMP1, VNN2, VPS41, VSIG4, WDR4, WEE1, WFS1, WWP1, ZBTB10, ZFP1, ZFP36L1, ZMYND15, ZNF32

Column: DataSheet_13.xlsx-h_prolMac-gene_name
Caption: (a-h). The complete list of differentially expressed genes (q < 0.05) is given in **Supplementary File 13**  Click here for additional data file
Genes (569): ABCB10, ABHD3, ACACB, ACP5, ADA, ADRM1, AFG2A, AGPS, AGRN, AHCYL2, AK3, ANAPC4, ANKRD22, ANLN, ANP32E, ANXA1, APEX2, APLP1, APOE, ARAP2, ARHGAP26, ARHGDIB, ARHGEF39, ARL6, ARL6IP1, ARPC2, ARPC3, ARPP19, ASB14, ASF1B, ASPM, ASXL1, ASXL2, ATAD2, ATAD5, ATP5PB, ATP6V0D2, ATP8A1, AURKA, AURKB, B9D2, BAG2, BARD1, BCCIP, BCL2L12, BEND7, BIRC5, BLM, BNIP2, BORA, BRCA1, BRCA2, BRD8, BSDC1, BTAF1, BUB1, BUB1B, BUD23, CALM2, CALM3, CARHSP1, CASP4, CASP8AP2, CBX5, CCDC191, CCDC34, CCDC88A, CCL25, CCNA2, CCNB1, CCNB2, CCND3, CCNE1, CCT8, CD14, CD8A, CDC20, CDC25B, CDC45, CDC6, CDC7, CDCA2, CDCA3, CDCA8, CDK1, CDK2, CDK6, CDKN1B, CDKN3, CENPA, CENPE, CENPF, CENPK, CENPL, CENPM, CENPN, CENPQ, CENPT, CENPW, CENPX, CEP131, CEP55, CEP78, CEP95, CEPT1, CHAF1A, CHEK1, CHST14, CIC, CIP2A, CIT, CKAP2, CKAP5, CKS2, CLCN3, CLEC6A, CLIC1, CLP1, CLSPN, CLUH, COQ3, CORO1A, COX7A2, COX7A2L, CPNE9, CPPED1, CPSF7, CR2, CRYBA4, CSF1, CSNK2B, CST3, CST7, CSTB, CTNNBIP1, CTXN3, CYB5B, CYP4V2, DBF4B, DBNDD1, DCAKD, DCK, DDIAS, DDX49, DEFB4A, DEK, DENND1B, DHDH, DHFR, DICER1, DIS3, DLGAP5, DLL3, DNA2, DNASE1L3, DNMT1, DONSON, DSN1, DTL, DTNB, DTYMK, DUSP6, DUT, DYNC2I1, DYRK1A, E2F1, E2F7, E2F8, ECT2, EDC4, EEF1A1, EEF1G, EHBP1L1, EIF1AX, EIF4A1, ELOC, ERAP2, ERGIC1, ERI1, ESCO2, ESPL1, ESYT1, ETFBKMT, EZH2, FANCI, FASTKD4, FAU, FBXO33, FBXO5, FKBP2, FNDC3B, FSBP, FXR1, GABARAP, GADD45GIP1, GCSH, GDPD3, GGCT, GINS1, GINS2, GINS4, GLUL, GMNN, GNA15, GNAI2, GPAM, GPATCH2, GPN3, GPR180, GSS, GSTO1, GTF2H1, GTSE1, H1-2, H2AC11, H2AZ1, H2AZ2, H2BC3, H3-3A, HACL2, HDGF, HELLS, HERPUD1, HIKESHI, HIPK3, HIRIP3, HJURP, HMG20B, HMGA1, HMGB1, HMGB2, HMGN5, HMGXB4, HMMR, HNRNPA3, HNRNPD, HNRNPK, HNRNPU, HNRNPUL1, HP1BP3, HPRT1, HSP90AA1, HSPA4, HSPD1, HSPH1, IL18, IL18BP, INTS13, IQGAP3, IQSEC1, IRAK4, ITGB1BP1, ITPRIPL1, JPT1, JUND, KCTD20, KDELR1, KIF11, KIF15, KIF20A, KIF20B, KIF22, KIF23, KIF2C, KIF4A, KIFC1, KLF6, KLHL36, KNL1, KNSTRN, KNTC1, KPNA2, LAMTOR3, LBR, LGALS1, LGALS3, LHFPL2, LIG1, LIN54, LMAN1, LMNB1, LMNB2, LONP1, LRRC8B, LZIC, MACO1, MAGOHB, MAMLD1, MANF, MAP3K12, MAPK1, MAPK13, MASTL, MCM10, MCM2, MCM3, MCM4, MCM5, MCM6, MCM7, MDK, MFNG, MINK1, MIS18A, MIS18BP1, MKI67, MMRN1, MND1, MNMIP1, MORC3, MRS2, MSH6, MSTO1, MT-CO3, MTCL2, MTFR2, MTR, MXD3, MYADM, MYBL2, NASP, NCALD, NCAPD2, NCAPG, NCAPG2, NCAPH, NDC80, NDUFB6, NDUFB9, NEDD1, NELFCD, NFKB1, NFKBID, NHERF1, NKG7, NPC2, NPTN, NRM, NSD2, NSL1, NUBP2, NUCKS1, NUF2, NUSAP1, OCSTAMP, OGFOD2, P2RX5, PA2G4, PAFAH1B3, PAICS, PALB2, PARP1, PBK, PCED1A, PCLAF, PCNA, PCYOX1, PDK2, PEDS1, PEMT, PFDN4, PGD, PGK1, PIGX, PIMREG, PKMYT1, PLAU, PLAUR, PLD4, PLK1, PMVK, POLD1, POLD2, POLD3, POLQ, PPP1CA, PPP2R2A, PPP2R3A, PRC1, PRIM2, PRKAG2, PRR11, PSIP1, PSMA2, PSMB2, PSMB9, PSMD3, PSMD8, PTBP1, PTGES3, PTK2B, PTMS, PTRH2, PTTG1, RAB32, RACGAP1, RAD18, RAD21, RAD50, RAD51, RAD51AP1, RAD54L, RAMP2, RAN, RANBP1, RAPGEF2, RARRES1, RARRES2, RBL1, RBM14, RBMX2, REEP4, REEP5, RELL1, RFC1, RFC2, RFC3, RFC4, RFC5, RGCC, RHEX, RIF1, RIN2, RMI2, RNASEH2A, RNASEK, RNF13, RPA1, RPA2, RPP40, RRAGC, RRM1, RRM2, RTL5, RXRB, SAFB2, SAT1, SCARB2, SDC3, SENP6, SGO2, SGPL1, SHCBP1, SHD, SHMT2, SIRAL2, SIVA1, SKA1, SLBP, SLC20A1, SLC25A14, SLC25A19, SLC25A44, SMC1A, SMC2, SMC3, SMC4, SMYD2, SNRPA1, SNRPC, SNX10, SPAG5, SPC24, SPC25, SPCS2, SPDL1, SPSB1, SRA1, SRRM2, SRSF2, SSC5D, SSR2, STIP1, STMN1, STPG1, STRBP, STRIP1, SUB1, SUN2, SUZ12, SWAP70, SYNE2, SYNGR1, TACC3, TAF3, TBC1D1, TBC1D2, TCF19, TDRD3, TENT5A, TERF2, THNSL1, TICRR, TIMD4, TINF2, TIPE1, TJP2, TMA7, TMEM135, TMEM176A, TMEM192, TMEM236, TMEM41A, TMEM44, TMPO, TNFRSF9, TOP2A, TPI1, TPM4, TPT1, TPX2, TRABD, TRAPPC12, TRIM21, TRIM39, TRIM59, TROAP, TSPAN4, TTC9C, TTF2, TTK, TTLL5, TUBA1B, TUBB, TUBB4B, TUBGCP2, TUBGCP6, TYMS, UBE2C, UBE2S, UHRF1, UIMC1, UQCRFS1, USB1, USP1, USP37, UTP11, VIM, VIPAS39, VKORC1, VMP1, VRK1, VSTM1, WARS1, WDHD1, WDR11, WDR18, WDR76, WEE1, XTBD1, YEATS2, YPEL3, ZC3H4, ZCWPW1, ZFP36L1, ZFR2, ZFX, ZFYVE21, ZGRF1, ZMAT1, ZNF316, ZNF367, ZNF382, ZNF391, ZNF606, ZNF689, ZNF8, ZNRF1, ZWILCH

Column: DataSheet_8.xlsx-c3_c5_9-gene; DataSheet_8.xlsx-c5_9_c3-gene
Caption: alarmin, alongside XDH, described to promote NLRP3 inflammasome activation (54). ( Figure 4B and **Supplementary File 8**)  Click here for additional data file
Genes (1648): AAMP, ABCA6, ABCF1, ABHD17A, ABI3, ACAA1, ACAA2, ACADVL, ACAT1, ACBD3, ACP1, ACSL4, ACSL6, ACTG1, ACTN1, ACTR2, ACTR3, ADA, ADA2, ADCY4, ADD3, ADGRE5, ADGRG5, ADH5, ADK, ADSS2, AFDN, AFF1, AGFG1, AGGF1, AGPAT1, AGPAT3, AGPS, AGTRAP, AHCTF1, AHCY, AHCYL1, AHNAK, AHSA1, AIF1, AIMP1, AK2, AKIRIN1, AKR1A1, AKR7A2, ALDH2, ALDH9A1, ALDOA, ALYREF, ANKRD11, ANKRD12, ANKRD13A, ANKRD17, ANP32A, ANP32B, ANP32E, ANTXR2, ANXA1, ANXA2, ANXA3, ANXA5, ANXA6, AOAH, AP1M1, AP1S3, AP2A2, AP2B1, AP2S1, AP3B1, AP3D1, APBB1IP, APC, APEX1, APH1A, APIP, APLP2, APOE, APOL3, APRT, ARAF, ARCN1, ARF1, ARF3, ARF4, ARFGAP3, ARHGAP17, ARHGAP30, ARHGAP31, ARHGAP4, ARHGAP5, ARHGDIA, ARHGEF2, ARID1A, ARID5B, ARL2, ARL6IP5, ARPC2, ARPC3, ARPC4, ARPC5, ARRB1, ARRB2, ASAH1, ASB2, ASH1L, ASNSD1, ASRGL1, ATAD1, ATF4, ATG101, ATG3, ATG4D, ATIC, ATP10D, ATP1B1, ATP1B3, ATP23, ATP2A2, ATP2B1, ATP5F1A, ATP5F1B, ATP5F1C, ATP5F1D, ATP5IF1, ATP5MC1, ATP5ME, ATP5MK, ATP5PB, ATP5PD, ATP5PF, ATP5PO, ATP6V0A1, ATP6V0D1, ATP6V1A, ATP7A, ATRX, ATXN7L3B, AURKA, AXL, B2M, B3GALT2, B3GNT5, B4GALT1, BAG3, BAK1, BANF1, BASP1, BAZ1A, BAZ2A, BCAP31, BCAS4, BCL2L15, BCL6, BCL7C, BCLAF1, BECN1, BEND5, BEX3, BHLHE40, BIN1, BLMH, BLOC1S1, BLVRA, BLVRB, BMP2K, BMPR2, BNIP2, BNIP3L, BOD1L1, BPI, BPNT1, BRD2, BRI3, BRI3BP, BRK1, BSG, BTBD10, BTF3, BTF3L4, BTG2, BTK, BUD31, BZW1, BZW2, C1QBP, C3AR1, CA2, CALCOCO2, CALHM6, CALM1, CALM2, CALM3, CALML4, CALR, CAMK2D, CANX, CAP1, CAPN5, CAPNS1, CAPRIN1, CAPZA1, CAPZA2, CAPZB, CARD9, CARHSP1, CASP4, CASP8, CASS4, CAST, CCAR1, CCDC137, CCDC32, CCDC50, CCDC6, CCDC69, CCDC82, CCDC86, CCDC88A, CCND1, CCND2, CCNDBP1, CCR5, CCSER1, CCT2, CCT3, CCT4, CCT5, CCT6A, CCT7, CCT8, CD1A, CD1B, CD1D, CD1E, CD2BP2, CD300A, CD300H, CD302, CD37, CD38, CD44, CD47, CD48, CD5, CD53, CD63, CD74, CD79A, CD81, CD83, CD86, CDC123, CDC26, CDC37, CDC42, CDCA7L, CDHR1, CDK14, CDK9, CDKN2D, CDV3, CDYL, CEBPZ, CEP170, CETN3, CFAP298, CFD, CFL1, CGGBP1, CHCHD5, CHD3, CHD4, CHD9, CHMP2A, CHMP3, CHMP4B, CHORDC1, CHP1, CHPT1, CHTOP, CIAO2A, CIITA, CISD2, CITED2, CKB, CLDN1, CLEC10A, CLEC12A, CLEC1A, CLEC5A, CLEC6A, CLEC7A, CLIC1, CLIP1, CLN8, CLTA, CLTC, CMAS, CMBL, CMTM3, CNBP, CNDP2, CNIH1, CNIH4, CNOT2, CNP, CNPY3, COG2, COL5A1, COMMD3, COMMD6, COPA, COPB2, COPE, COPG2, COPS6, COPS9, COPZ1, COQ10B, CORO1A, CORO1C, CORO7, COTL1, COX14, COX17, COX4I1, COX5B, COX6A1, COX7A2, COX7B, CPA5, CREB5, CREBL2, CREBZF, CREG1, CRELD2, CRIM1, CRIP1, CRIPT, CRLF3, CRTAM, CRYBG1, CS, CSDE1, CSF1R, CSF3R, CSK, CSNK2B, CSRP1, CST3, CTBP1, CTBP2, CTDSP2, CTNNBL1, CTNND1, CTSC, CTSH, CTSS, CTSZ, CTTNBP2NL, CUTC, CUX1, CWC27, CWF19L2, CX3CR1, CXCL10, CXCL16, CXCL9, CXCR4, CYB561A3, CYB5R3, CYBA, CYBB, CYC1, CYLD, CYP2S1, CYP4V2, CYRIA, CYRIB, CYSTM1, CYTH4, DAAM1, DAD1, DAGLB, DAPK1, DARS1, DAZAP2, DBI, DBNDD2, DBNL, DCTN2, DCTN4, DDB2, DDIT4, DDOST, DDX17, DDX19A, DDX21, DDX24, DDX27, DDX5, DDX6, DEK, DENND1C, DENND4A, DENND5B, DERA, DERL3, DFFB, DHRS3, DHX9, DIPK1A, DKC1, DMXL1, DNAJA1, DNAJB1, DNAJB11, DNAJB4, DNAJC13, DNAJC3, DNAJC7, DNASE1L1, DNASE1L3, DNASE2, DNLZ, DNMBP, DOCK11, DOCK8, DPY19L1, DPYD, DPYSL2, DR1, DRAP1, DRC10, DSE, DTX1, DTX3L, DUSP1, DUSP11, DUSP23, DUSP6, DYNC1H1, DYNC1I2, DYNC1LI1, DYNLL1, E2F4, EBI3, EBNA1BP2, ECE1, ECH1, ECHS1, ECPAS, EDF1, EEA1, EEF2, EFR3A, EGLN1, EHD1, EHD4, EHF, EIF1, EIF1AX, EIF2A, EIF2AK2, EIF2S1, EIF2S2, EIF2S3, EIF3A, EIF3B, EIF3CL, EIF3D, EIF3E, EIF3G, EIF3H, EIF3I, EIF3J, EIF3K, EIF3L, EIF3M, EIF4A1, EIF4A2, EIF4A3, EIF4EBP1, EIF4G1, EIF4G2, EIF4H, EIF5, EIF5A, EIF6, ELAVL1, ELF1, ELF2, ELK3, ELOB, ELOC, ELOVL5, EMD, EMP3, ENO1, ENY2, EP300, EP400, EPAS1, EPB41, EPHA2, EPN1, EPRS1, ERAP1, ERH, ERO1A, ERP29, ESAM, ESRRA, ETF1, ETV1, ETV6, EVI5, EVL, EWSR1, EXOC1, EXOC5, EYA3, EZR, F11R, F13A1, F2R, F2RL2, F5, FABP3, FADS1, FAM111B, FAM114A1, FAM120A, FAM32A, FAM50A, FAM78A, FARSB, FBL, FBXO9, FBXW7, FCER1A, FCER1G, FCER2, FCF1, FCGR3A, FCGRT, FCRL3, FCRL4, FDX1, FERMT3, FGD2, FGGY, FGL2, FGR, FHL3, FKBP11, FKBP2, FKBP5, FLI1, FLNA, FLOT1, FLOT2, FMNL2, FNBP1, FNDC3B, FNTA, FOS, FRG1, FRMD4B, FTH1, FTL, FUBP1, FUS, FXR1, FXYD6, FYB1, G6PD, GABARAP, GABARAPL2, GALK1, GALM, GALNT1, GAPDH, GART, GBP2, GBP5, GCHFR, GCSH, GDA, GDI1, GDI2, GLIPR1, GLIPR2, GLOD4, GLRX, GLRX3, GLRX5, GLUD1, GLUL, GMFG, GMIP, GNA15, GNAI2, GNB1, GNB2, GNB4, GNG7, GNL3, GNLY, GNPDA1, GNPTAB, GNS, GOLPH3, GPBAR1, GPI, GPR15LG, GPR171, GPR18, GPR183, GPX1, GRB2, GRK3, GSAP, GSDMD, GSPT1, GSTM1, GSTO1, GSTP1, GTF2H1, GUCY1A1, GUCY1B1, GUK1, H2AC6, H2AJ, H2AZ1, H2AZ2, H3-3A, HAVCR2, HCK, HCLS1, HDAC1, HDGF, HEBP1, HIF1A, HIPK3, HK3, HMGB1, HNRNPA1, HNRNPA2B1, HNRNPAB, HNRNPD, HNRNPDL, HNRNPF, HNRNPH2, HNRNPH3, HNRNPK, HNRNPL, HNRNPM, HNRNPU, HNRNPUL1, HNRNPUL2, HP1BP3, HPCAL1, HPRT1, HS3ST1, HSBP1, HSD17B10, HSD17B11, HSD17B4, HSF2BP, HSP90AA1, HSP90AB1, HSP90B1, HSPA14, HSPA1A, HSPA4, HSPA5, HSPB1, HTRA1, HYPK, ID2, IDH1, IDH2, IDO1, IER2, IER3, IFI27, IFI27L2, IFI30, IFI35, IFI6, IFIH1, IFIT5, IFNGR1, IFRD1, IK, IL13RA1, IL18, IL1RN, IL2RG, IL6R, IL6ST, ILF2, ILK, IMPA1, INPP4B, INPP5B, INPP5D, INPP5F, IPCEF1, IPO7, IQCC, IQGAP1, IQGAP2, IRAK2, IRAK4, IRF1, IRF2, IRF3, IRF5, IRF8, IRF9, ISG15, ITCH, ITGA4, ITGAL, ITGB2, ITGB7, ITM2B, IVNS1ABP, JAK1, JAML, JMJD1C, JUND, KARS1, KCNK12, KCNK16, KCNK17, KCNK6, KCNMB1, KCTD11, KDELR1, KDELR2, KHDRBS1, KIAA0232, KIAA1143, KIF5B, KLF13, KLF3, KLHL8, KLRK1, KMT2E, KNOP1, KPNA3, KPNB1, KRAS, KRCC1, KRTCAP2, KTN1, KXD1, L3MBTL3, LACTB, LAMP1, LAMP2, LAMTOR1, LAMTOR2, LAMTOR3, LAMTOR4, LAP3, LAPTM5, LARP1, LASP1, LBR, LCN2, LCP1, LDB1, LDHB, LEPROT, LFNG, LGALS1, LGALS9, LIMA1, LIMD2, LIPA, LITAF, LLPH, LMNB1, LMO2, LMO4, LPAR6, LPCAT2, LPXN, LRCH1, LRCH4, LRP10, LRP12, LRRC1, LRRC8D, LRRFIP1, LRRK2, LSM14A, LSM8, LSP1, LTB4R, LTO1, LUC7L3, LY9, LY96, LYN, LYZ, M6PR, MACROH2A1, MAGOH, MAGT1, MAN1A1, MAN2B1, MANBAL, MANF, MAP1LC3B, MAP2, MAP3K1, MAP3K20, MAPK14, MAPKAPK3, MAPRE1, MARCKS, MAT2A, MAT2B, MATK, MATR3, MBNL1, MBNL2, MCM3AP, MDH2, MDM2, ME2, MEA1, MED1, MED4, MEF2A, MEF2C, MESD, METAP2, METRNL, METTL1, MFNG, MGAT1, MGST1, MGST2, MGST3, MIA3, MICU2, MIDN, MITD1, MKKS, MKNK2, MLEC, MMADHC, MMP19, MMP9, MNMIP1, MORC3, MORF4L1, MORF4L2, MPHOSPH10, MPP1, MRC1, MRFAP1L1, MS4A7, MSMO1, MSN, MSR1, MT-CO3, MTAP, MTCH1, MTHFD1, MTSS1, MVP, MX2, MYCBP, MYCL, MYL12A, MYL6, MYO1E, MYO1F, MYO1G, MYO9A, MYOF, NAA10, NAA15, NAAA, NACA, NAGA, NAGK, NAIP, NAMPT, NAP1L4, NAPSA, NARS1, NAV2, NBN, NBR1, NCKAP1L, NCOA1, NDEL1, NDRG1, NDUFA1, NDUFA5, NDUFAB1, NDUFB1, NDUFB11, NDUFB3, NDUFB5, NDUFB7, NDUFB8, NDUFB9, NDUFC1, NDUFS4, NDUFS5, NDUFS6, NDUFS7, NDUFV3, NECAP2, NEDD8, NEDD9, NEK6, NENF, NFE2L3, NFKB1, NFKBIA, NIBAN1, NIFK, NIN, NIPSNAP3A, NLRC4, NLRP1, NLRP3, NME1, NME2, NMI, NMT1, NOAZFP, NOD2, NOL7, NOLC1, NONO, NOP53, NOP56, NOP58, NOSIP, NPEPPS, NPM1, NR3C1, NR4A1, NRIP1, NRN1, NSRP1, NTAN1, NUBP1, NUCKS1, NUCLEOLIN, NUDC, NUDT5, NUP210, OARD1, OAT, ORMDL2, OSBPL8, OSTC, OTUB1, OTULIN, OTULINL, OXA1L, P2RX4, P2RY10, P2RY6, P4HB, PA2G4, PABPC1, PABPC4, PABPN1, PACSIN2, PAFAH1B2, PAICS, PAIP1, PAIP2, PAK1, PAK2, PALM2AKAP2, PAM, PAPSS1, PARK7, PARM1, PARP14, PARP9, PARVG, PBRM1, PCBP2, PCDHAC2, PCNP, PDCD4, PDCD5, PDCD6IP, PDCL, PDGFB, PDIA3, PDIA4, PDIA5, PDIA6, PDK4, PDS5A, PDZD8, PEA15, PEAK1, PEPD, PFDN1, PFDN2, PFDN6, PFKP, PFN1, PGAM1, PGD, PGK1, PGM2, PHB1, PHF11, PHF20, PICALM, PIK3C2A, PIK3CA, PIK3CG, PILRA, PIM1, PIM3, PIN4, PIP4K2A, PKM, PLA2G5, PLA2G7, PLAAT3, PLAC8, PLAGL1, PLAU, PLBD1, PLD4, PLEC, PLEKHA5, PLEKHB2, PLEKHO1, PLEKHO2, PLIN2, PLP2, PLXDC2, PNISR, PNN, PNP, PNRC2, POLA2, POLR1F, POLR2E, POLR2F, POLR2G, POLR2H, POLR2J, POLR2L, POMP, PPA1, PPDPF, PPFIBP1, PPIB, PPIG, PPM1G, PPP1CA, PPP1CC, PPP1R12A, PPP1R15A, PPP1R18, PPP1R9A, PPP2CA, PPP2CB, PPP2R1A, PPP4C, PPP4R2, PPP4R3B, PPT1, PRAG1, PRAM1, PRCP, PRDX1, PRDX2, PRDX5, PRDX6, PRELID1, PRKAR1A, PRKAR2B, PRKCA, PRKD3, PRMT1, PRP4K, PRPF19, PRPF38B, PRPF40A, PRPF8, PRR13, PRR14L, PRR5, PRRC2C, PRSS12, PSAP, PSEN1, PSIP1, PSMA1, PSMA2, PSMA3, PSMA4, PSMA5, PSMA6, PSMA7, PSMB1, PSMB10, PSMB2, PSMB4, PSMB5, PSMB6, PSMB7, PSMB8, PSMB9, PSMC1, PSMC2, PSMC3, PSMC4, PSMC5, PSMC6, PSMD11, PSMD12, PSMD13, PSMD2, PSMD3, PSMD7, PSMD8, PSME1, PSME2, PSMG4, PSPH, PSTPIP1, PTAFR, PTBP1, PTGES3, PTMA, PTPN1, PTPN12, PTPN18, PTPN2, PTPN22, PTPN6, PTPRC, PTPRE, PTRHD1, PUF60, PVR, PYCARD, PYGB, PYGL, QKI, RAB10, RAB14, RAB1A, RAB24, RAB31, RAB32, RAB3GAP1, RAB5A, RAB5C, RAB5IF, RAB8B, RABAC1, RABGGTB, RAC1, RAD18, RAD21, RAD23B, RALY, RAMP2, RAN, RANBP1, RANBP2, RAP1B, RAP1GDS1, RAP2B, RASGEF1B, RASGRP4, RASSF4, RBBP6, RBM25, RBM27, RBM3, RBM39, RBM4, RBM42, RBM43, RBM8A, RBPJ, RBX1, RCN1, RCSD1, RELA, RESF1, RETN, RGS1, RGS10, RGS19, RHOA, RHOG, RIDA, RILPL2, RIN3, RINL, RIPK1, RNASE6, RNASEH2B, RNASET2, RNF10, RNF130, RNF157, RNF181, RNF44, RNH1, RNPEPL1, RNPS1, ROCK1, ROCK2, RP2, RPA3, RPE, RPN1, RPN2, RPRD1A, RRAGA, RRAGC, RSL1D1, RSL24D1, RSRC2, RTF1, RTL5, RTN4, RTRAF, RUNX1, RUNX2, RUNX3, RWDD4, RYBP, S100A10, S100A11, S100A4, S1PR5, SACM1L, SAFB, SAMHD1, SAP18, SARNP, SCAF11, SCAMP3, SCAMP5, SCARB1, SCIMP, SCP2, SCPEP1, SDAD1, SDF2L1, SDF4, SDHA, SDHAF2, SDHB, SDHC, SEC13, SEC14L1, SEC24C, SEC31A, SEC61B, SEC61G, SELENOP, SELENOT, SELL, SEM1, SEMA4A, SERBP1, SERP1, SERPINB1, SERPINE1, SESN2, SET, SETX, SF3A3, SF3B2, SF3B4, SFPQ, SFT2D1, SGK1, SGK3, SGPP1, SH3BGRL3, SH3GLB1, SH3KBP1, SHISA5, SHKBP1, SHOC2, SHQ1, SHTN1, SIPA1L1, SIRPA, SKAP2, SLAMF8, SLAMF9, SLC15A3, SLC15A4, SLC1A4, SLC25A3, SLC25A39, SLC25A6, SLC2A1, SLC39A10, SLC7A7, SLC9A1, SLIRP, SLTM, SMAD5, SMAP2, SMARCA2, SMARCA5, SMARCC1, SMARCE1, SMCO4, SMS, SND1, SNRNP27, SNRPA1, SNRPB, SNRPB2, SNRPC, SNRPD1, SNRPD2, SNRPD3, SNRPF, SNRPG, SNU13, SNW1, SNX1, SNX17, SNX20, SNX24, SNX25, SNX3, SNX6, SNX9, SOD1, SON, SP110, SP140L, SPCS2, SPI1, SPN, SPPL2A, SPRED1, SQOR, SQSTM1, SREK1, SREK1IP1, SRGAP2, SRGN, SRI, SRP72, SRPRA, SRRM1, SRSF1, SRSF2, SRSF3, SRSF4, SRSF6, SRSF9, SSB, SSR2, SSR3, SSRP1, SSU72, ST13, ST14, ST3GAL2, ST3GAL5, ST6GALNAC2, STAMBP, STAT1, STAT3, STING1, STIP1, STK10, STK17A, STK17B, STK38, STK4, STOM, STT3A, STX2, STX7, STXBP2, SUB1, SUCLG2, SUCNR1, SULF2, SUMO2, SUPT16H, SWAP70, SYF2, SYNCRIP, SYNE2, SYNGR2, SYS1, SZRD1, TAF10, TAF1D, TAF9, TAGAP, TAGLN2, TALDO1, TAP1, TAP2, TAPBP, TARDBP, TARS1, TASOR, TAX1BP1, TAX1BP3, TBC1D1, TBC1D10B, TBC1D14, TBC1D15, TBC1D8, TBC1D9, TBL1X, TBXAS1, TCEA1, TCERG1, TCF7L2, TCP1, TDG, TENT5A, TERF2IP, TET2, TFCP2, TFEB, TFEC, TFG, TGFB1, TGFBI, THOC2, THRAP3, TICAM2, TIMD4, TIPARP, TIPE2, TKT, TLE4, TLN1, TLR2, TLR3, TLR6, TM4SF5, TMA7, TMBIM6, TMED10, TMED2, TMED9, TMEM106A, TMEM109, TMEM131L, TMEM150B, TMEM165, TMEM170A, TMEM256, TMEM50A, TMEM51, TMEM70, TMIGD3, TMSB4X, TNFAIP8, TNFRSF13C, TNFRSF1A, TNFRSF21, TNFSF8, TNIP1, TNNI2, TNRC18, TNRC6A, TOB2, TOMM40, TOMM7, TOP1, TOP2B, TOR1AIP1, TP53, TPI1, TPM3, TPM4, TPRG1L, TPRKB, TPT1, TRA2B, TRABD, TRADD, TRAFD1, TRAPPC2L, TRIM24, TRIM26, TRIM28, TRIP11, TRIP12, TRIR, TRMT112, TRPS1, TSC22D1, TSC22D2, TSC22D3, TSC22D4, TSPAN3, TSPO, TSTD1, TTC1, TTC7A, TTYH3, TUBA1B, TUBB4B, TUFM, TUT7, TVP23A, TWF2, TXN2, TXNDC16, TXNDC17, TXNIP, U2AF1, UBA1, UBALD2, UBAP2L, UBD, UBE2D2, UBE2D3, UBE2E1, UBE2K, UBE2L3, UBE2N, UBE2Q1, UBE2V1, UBL3, UBL5, UCHL3, UCP2, UFC1, UGCG, UMPS, UNC119, UNC93B1, UPF2, UQCC2, UQCR10, UQCR11, UQCRB, UQCRC2, UQCRQ, URI1, USP1, USP12, USP15, USP4, USP7, UST, UTP11, UTP14A, UTP6, UXT, VAC14, VAMP5, VASH1, VASP, VAT1, VAV1, VAV3, VCAM1, VCP, VDAC1, VDAC2, VEZF1, VIM, VMP1, VPS13C, VPS26A, VPS28, VPS29, VPS35, VPS36, VSIG10L, VSIG2, VSIR, VSTM1, VTI1B, WAPL, WARS1, WASF2, WASHC5, WBP11, WBP4, WDFY4, WDR1, WDR43, WDR45B, WDR55, WWC2, WWP1, XDH, XRCC5, XRN2, XTBD1, YBX1, YIF1B, YPEL3, YWHAB, YWHAE, YWHAG, YWHAH, ZBTB7A, ZC3H7A, ZDHHC13, ZEB2, ZFAND2A, ZFAND3, ZFP36, ZFP36L1, ZFP36L2, ZMAT2, ZMYM6, ZNF326, ZNF362, ZNF638, ZNF644, ZNF800, ZNFX1, ZNRF1, ZP3, ZRANB2, ZYX
